Paper: PMC8999409
Source: Rummagene, which extracts columns of genes from supplementary tables. Genes are given as human symbols even where the study used another organism, and not in the table's order.

Column: ijms-23-03936.nxml--UniProt_ID
Caption: but lacking in the mock and in the rs7224888 transfected samples (Figure 5 and **Table 1**)  Identified glycoproteins/glycopeptides carrying the Sda epitope in B4GALNT2 wt-transfected HEK293 cells. Detailed information on precursor masses, charges and glycan compositions and additional glycopeptides encompassing the same glycosites are presented in Supplementary Tables S1 and S2. Annotated MS2 spectra are shown in the Supplementary Spectra collections 1 and 2AT1B3CD276CD634F2FAM3CGPC4LAMP1PTPRFTFR1TM9S3
Genes (7): PTPRF GPC4 CD276 CD63 TFRC LAMP1 FAM3C
